Paper: PMC11839989 (part 1 of 4)
Source: Rummagene, which extracts columns of genes from supplementary tables. Genes are given as human symbols even where the study used another organism, and not in the table's order.

Column: 41467_2025_56896_MOESM8_ESM.xlsx-supplementary_dataset_6-Unnamed_1
Genes (1668): A1BG, A2M, AAMDC, AARS1, AARSD1, AASDHPPT, ABCB7, ABCE1, ABCF1, ABHD10, ABHD11, ABHD14B, ABHD5, ABLIM2, ABRAXAS2, ACAA1, ACAA2, ACACB, ACAD8, ACAD9, ACADM, ACADS, ACADSB, ACADVL, ACAT1, ACAT2, ACO1, ACO2, ACOT13, ACOT2, ACOT9, ACP1, ACSF2, ACSL1, ACSL3, ACTA1, ACTB, ACTBL2, ACTN1, ACTN2, ACTN3, ACTN4, ACTR1A, ACY1, ACYP2, ADA, ADH1B, ADH5, ADHFE1, ADIPOQ, ADK, ADPRHL1, ADPRS, ADSL, ADSS1, AFG3L2, AGL, AGPAT3, AGT, AHCY, AHCYL2, AHNAK, AHSG, AIFM1, AIMP1, AIMP2, AK1, AK2, AK3, AK4, AKR1A1, AKR1B1, AKR1C2, AKR1C3, AKR7A2, ALAD, ALB, ALDH1A1, ALDH1B1, ALDH1L1, ALDH2, ALDH3A2, ALDH4A1, ALDH5A1, ALDH6A1, ALDH7A1, ALDH9A1, ALDOA, ALDOC, ALPK3, AMPD1, ANK1, ANK2, ANK3, ANKRD2, ANP32E, ANXA1, ANXA11, ANXA2, ANXA3, ANXA4, ANXA5, ANXA6, ANXA7, AOC3, AP1M1, AP2B1, AP4S1, APEH, APOA1, APOA2, APOA4, APOB, APOC3, APOD, APOO, APOOL, APPL1, APRT, ARCN1, ARF1, ARG1, ARHGAP1, ARHGDIA, ARL6IP5, ARL8B, ASAH1, ASPA, ATAD1, ATAD3A, ATIC, ATL2, ATP1A1, ATP1A2, ATP1B1, ATP2A1, ATP2A2, ATP5F1A, ATP5F1B, ATP5F1C, ATP5F1D, ATP5ME, ATP5MF, ATP5MG, ATP5MJ, ATP5MK, ATP5PB, ATP5PD, ATP5PF, ATP5PO, ATP6V1A, ATP6V1B2, ATP6V1E1, AUH, AZGP1, BABAM2, BAG2, BAG3, BAG6, BANF1, BAX, BCAM, BCKDHA, BCKDK, BCL2L13, BCS1L, BIN1, BKGD, BLMH, BLVRA, BLVRB, BPGM, BPNT1, BSG, BTF3, BZW2, C10orf71, C1QBP, C3, C4A, C6orf136, C8A, C8orf82, CA1, CA2, CA3, CA8, CAB39, CACNA1S, CACNA2D1, CACNB1, CACNG1, CACYBP, CALD1, CALML5, CALR, CALU, CAMK2B, CAMK2D, CAMK2G, CAND1, CAND2, CANX, CAP1, CAP2, CAPN1, CAPN2, CAPN3, CAPNS1, CAPZA1, CAPZA2, CAPZB, CARD19, CARNS1, CARS1, CASQ1, CASQ2, CAST, CAT, CAV1, CAVIN1, CAVIN2, CAVIN4, CBR1, CBR4, CCAR2, CCR7, CCT2, CCT3, CCT4, CCT5, CCT6A, CCT7, CCT8, CD36, CD9, CDC37, CDC42, CDC5L, CDH13, CDK5, CDNF, CDV3, CENPV, CES2, CFB, CFH, CFL1, CFL2, CHCHD3, CHMP4B, CHP1, CIRBP, CISD1, CISD2, CKB, CKM, CKMT2, CLASP2, CLIC1, CLIC5, CLIP1, CLNS1A, CLTC, CLU, CLUH, CMBL, CMC1, CMPK1, CMYA5, CNDP2, COA6, COASY, COBL, COL15A1, COL1A1, COL1A2, COL3A1, COL4A1, COL4A2, COL6A1, COL6A2, COL6A3, COMMD3, COMT, COPA, COPB1, COPG1, COPS2, COPS3, COPS4, COPS5, COPS6, COPS7A, COQ10A, COQ3, COQ5, COQ6, COQ7, COQ8A, COQ9, CORO6, COX17, COX4I1, COX5A, COX5B, COX6B1, COX6C, COX7A1, COX7A2, COX7C, COXFA4, CP, CPA3, CPNE1, CPNE3, CPPED1, CPT1B, CPT2, CRAT, CRIP2, CRKL, CROCC, CRYAB, CRYZ, CS, CSDE1, CSE1L, CSNK1A1, CSNK2A1, CSNK2B, CSRP1, CSRP3, CSTA, CSTB, CTBP1, CTSB, CTSD, CUL1, CUL2, CUL3, CUL4A, CUL5, CUTA, CUTC, CYB5B, CYB5R1, CYB5R3, CYC1, CYCS, CYRIB, CZIB, DAD1, DAG1, DAP3, DARS1, DARS2, DBI, DBT, DCAF6, DCD, DCN, DCPH1, DCTN1, DCTN2, DCUN1D2, DCXR, DDAH1, DDAH2, DDB1, DDOST, DDT, DDX1, DDX17, DDX19B, DDX39B, DDX3X, DDX3Y, DDX6, DECR1, DES, DHODH, DHRS7, DHRS7B, DHRS7C, DHX9, DIABLO, DLAT, DLD, DLST, DMAC1, DMAC2L, DMD, DNAH7, DNAJA2, DNAJA3, DNAJA4, DNAJB4, DNAJC11, DNASE2B, DNM1, DNM1L, DNM2, DNPEP, DNPH1, DPP3, DPT, DPYSL2, DPYSL3, DSC1, DSG1, DSP, DSTN, DTNA, DUSP23, DUSP3, DYNC1H1, DYNC1I2, DYNC1LI1, DYNC1LI2, DYNLL2, DYNLRB1, DYSF, EARS2, ECH1, ECHDC1, ECHDC3, ECHS1, ECI1, ECI2, ECPAS, EDF1, EEA1, EEF1A1, EEF1A2, EEF1B2, EEF1D, EEF1G, EEF2, EHBP1L1, EHD1, EHD2, EIF1, EIF1AY, EIF2A, EIF2B3, EIF2B5, EIF2S1, EIF2S2, EIF2S3, EIF3A, EIF3B, EIF3C, EIF3D, EIF3E, EIF3F, EIF3I, EIF3J, EIF3K, EIF3L, EIF3M, EIF4A1, EIF4A2, EIF4B, EIF4E, EIF4G1, EIF4G2, EIF4H, EIF5, EIF5A, EIF5B, EIF6, ELOB, ELOC, EMC1, EMD, EMILIN1, EML1, ENDOD1, ENG, ENO1, ENO2, ENO3, ENOPH1, ENSA, EPDR1, EPHX1, EPHX2, EPM2A, EPRS1, ERAP1, ERH, ERLIN2, ERP29, ESD, ESYT1, ESYT2, ETFA, ETFB, ETFDH, FABP3, FABP4, FABP5, FAH, FAHD1, FAHD2A, FAM114A2, FAM120A, FAM162A, FARSA, FARSB, FBLN2, FBLN5, FBN1, FBP2, FDPS, FECH, FGA, FGB, FGG, FH, FHL1, FHL3, FHOD1, FILIP1L, FIS1, FITM1, FKBP1A, FKBP2, FKBP3, FLG, FLII, FLNA, FLNB, FLNC, FLOT2, FN1, FNTA, FRMD8, FSD2, FTH1, FTL, FUNDC2, FXN, FXR1, FYCO1, G3BP1, G3BP2, GAA, GAMT, GANAB, GAPDH, GART, GATAD2B, GBE1, GC, GCLM, GCN1, GDI1, GDI2, GET3, GGCT, GIGYF2, GLO1, GLOD4, GLRX, GLRX3, GLRX5, GLTP, GLUD1, GMPPB, GNAI2, GNAS, GNB2, GNG12, GNPDA1, GORASP2, GOT1, GOT2, GPD1, GPD1L, GPD2, GPHN, GPI, GPS1, GPT, GPX1, GPX4, GRB2, GRHPR, GRPEL1, GRSF1, GSN, GSPT1, GSPT2, GSR, GSS, GSTK1, GSTM1, GSTM2, GSTM3, GSTO1, GSTP1, GSTT1, GYG1, GYS1, H1-0, H1-10, H1-2, H1-5, H2AC20, H2AC21, H2AC4, H2AZ1, H2BC12, H4C1, H6PD, HACD1, HACL2, HADH, HADHA, HADHB, HAGH, HARS1, HBA1, HBB, HBD, HBG1, HDDC2, HDGF, HDHD2, HDHD5, HEBP2, HECTD1, HHATL, HIBADH, HIBCH, HIKESHI, HINT1, HINT2, HINT3, HK1, HLA-B, HMGB1, HMGCL, HNRNPA1, HNRNPA2B1, HNRNPA3, HNRNPAB, HNRNPC, HNRNPD, HNRNPDL, HNRNPH1, HNRNPH3, HNRNPK, HNRNPL, HNRNPM, HNRNPU, HOMER1, HOMER2, HP, HP1BP3, HPRT1, HPX, HRC, HRG, HSD17B10, HSD17B12, HSD17B4, HSD17B8, HSDL2, HSP90AA1, HSP90AB1, HSP90B1, HSPA1A, HSPA2, HSPA4, HSPA5, HSPA8, HSPA9, HSPB1, HSPB2, HSPB3, HSPB6, HSPB7, HSPB8, HSPD1, HSPE1, HSPG2, HSPH1, HTRA2, HUWE1, HYOU1, IAH1, IARS1, IARS2, IBA57, IDE, IDH1, IDH2, IDH3A, IDH3B, IDH3G, IDI1, IDI2, IKBKB, ILF2, IMMT, IMPA1, IMPA2, IMPDH2, INPP1, IPO5, IPO7, IQGAP1, ISCA2, ISOC1, ISOC2, ITGA7, ITGB1, ITIH2, ITIH4, ITIH5, ITPA, IVD, JPH1, JPH2, JPT1, JSRP1, JUP, KARS1, KBTBD12, KDM6B, KGD4, KHDRBS1, KHSRP, KIF1C, KIF5B, KLC1, KLHL31, KLHL40, KLHL41, KNG1, KPNA1, KPNA3, KPNA4, KPNB1, KSR2, KTN1, KYAT1, L2HGDH, LACTB, LAMA2, LAMA4, LAMB1, LAMB2, LAMC1, LAMP2, LAMTOR1, LAMTOR5, LANCL1, LAP3, LARP4, LARS1, LCMT1, LDAF1, LDB3, LDHA, LDHB, LDHD, LETM1, LGALS1, LGALS3, LGALSL, LIMCH1, LMAN1, LMCD1, LMNA, LMNB2, LMO7, LMOD2, LMOD3, LNPEP, LONP1, LPIN1, LRPPRC, LRRC14B, LRRC2, LRRC20, LRRC39, LRRC47, LRRC59, LSS, LTA4H, LUM, LYPLA1, LYPLAL1, LYRM7, LYZ, MACROD1, MACROH2A1, MAN2A2, MAN2C1, MAOB, MAP1LC3B2, MAP2K1, MAP2K2, MAP2K3, MAP2K6, MAP3K20, MAP4, MAP7D1, MAPK1, MAPK12, MAPRE1, MAPRE2, MAPT, MAT2A, MAT2B, MATR3, MAVS, MB, MBNL1, MCCC1, MCTS1, MCU, MDH1, MDH2, ME1, ME2, MECR, MEMO1, METTL26, MFN2, MGLL, MGST2, MGST3, MICOS13, MIF, MIMS2, MIX23, MLEC, MLH3, MLIP, MLYCD, MMAB, MME, MMUT, MOCS2, MOGS, MPC2, MPDU1, MPDZ, MPI, MRPL1, MRPL12, MRPL15, MRPL19, MRPL38, MRPL4, MRPL46, MRPL49, MRPL57, MRPS14, MRPS22, MRPS23, MRPS27, MRPS31, MRPS34, MRPS9, MRRF, MSI2, MSN, MT-ATP6, MT-ATP8, MT-CO2, MT-CO3, MT-ND1, MT-ND2, MT-ND5, MTAP, MTCH2, MTDH, MTHFD1, MTOR, MTPN, MTRES1, MTX1, MTX2, MUSTN1, MYBPC1, MYBPC2, MYBPH, MYH1, MYH13, MYH14, MYH15, MYH2, MYH3, MYH4, MYH6, MYH7, MYH7B, MYH8, MYH9, MYL1, MYL11, MYL12B, MYL2, MYL3, MYL4, MYL6, MYL6B, MYLK2, MYO18A, MYO18B, MYO1C, MYOM1, MYOM2, MYOM3, MYOT, MYOZ1, MYOZ2, MYOZ3, MYPN, NAA50, NACA, NADK2, NAE1, NAGK, NAMPT, NAP1L1, NAP1L4, NAPA, NAPG, NAPRT, NARS1, NAXD, NAXE, NBAS, NCKAP1, NCSTN, NDRG2, NDUFA10, NDUFA11, NDUFA12, NDUFA13, NDUFA2, NDUFA3, NDUFA5, NDUFA6, NDUFA7, NDUFA8, NDUFA9, NDUFAB1, NDUFAF2, NDUFAF4, NDUFB1, NDUFB10, NDUFB11, NDUFB3, NDUFB4, NDUFB5, NDUFB6, NDUFB8, NDUFB9, NDUFC1, NDUFC2, NDUFS1, NDUFS2, NDUFS3, NDUFS4, NDUFS5, NDUFS6, NDUFS7, NDUFS8, NDUFV1, NDUFV2, NDUFV3, NEB, NEDD8, NEK7, NEK9, NES, NEXN, NFU1, NGLY1, NHLRC2, NIBAN1, NID1, NID2, NIF3L1, NIPSNAP2, NIPSNAP3A, NIPSNAP3B, NIT2, NLN, NLRX1, NME1, NME2, NNT, NOL3, NOL6, NOP14, NOS1, NPEPL1, NPEPPS, NPLOC4, NPM1, NQO2, NRAP, NRBP1, NSF, NSFL1C, NT5C1A, NT5C3A, NTMT1, NTPCR, NUCB1, NUCLEOLIN, NUDC, NUTF2, NXN, OBSCN, OCIAD1, OGDH, OGN, OLA1, OMA1, OPA1, OPLAH, OPTN, ORM1, ORM2, OSBP, OSBPL6, OTUB1, OXSR1, P4HB, PA2G4, PABPC4, PACSIN3, PADI2, PAFAH1B1, PAFAH1B2, PAFAH1B3, PAICS, PAK1, PAK2, PALLD, PANK4, PARK7, PARP1, PARVB, PBDC1, PBXIP1, PCBD1, PCBD2, PCBP1, PCBP2, PCCA, PCCB, PCMT1, PCYOX1, PCYT2, PDAP1, PDCD5, PDCD6IP, PDHA1, PDHB, PDHX, PDIA3, PDIA6, PDK2, PDLIM3, PDLIM5, PDLIM7, PDP1, PDPR, PEBP1, PELO, PEPD, PERM1, PFAS, PFDN1, PFDN2, PFDN5, PFDN6, PFKFB1, PFKL, PFKM, PFN1, PFN2, PGAM2, PGD, PGK1, PGK2, PGLS, PGM1, PGM3, PGM5, PGP, PGRMC2, PHAX, PHB1, PHB2, PHIP, PHKA1, PHKB, PHKG1, PHPT1, PICALM, PIN1, PIN4, PIP, PITRM1, PKIA, PKM, PLAA, PLCD4, PLEC, PLIN2, PLIN3, PLIN4, PLIN5, PLN, PLPBP, PLS3, PLXDC2, PMPCA, PMPCB, PNP, PNPO, PNPT1, PODXL, POFUT1, POGLUT3, POLG, POTEE, POTEF, PPA1, PPA2, PPIA, PPIB, PPIF, PPIL1, PPM1A, PPP1CB, PPP1R12B, PPP1R2, PPP1R27, PPP1R3A, PPP1R7, PPP2CB, PPP2R1A, PPP2R2A, PPP2R5A, PPP2R5D, PPP3CA, PPP3CB, PPP3R1, PPP5C, PPP6C, PPP6R2, PRDX1, PRDX2, PRDX3, PRDX4, PRDX5, PRDX6, PREB, PRELP, PREP, PRKAA2, PRKAB2, PRKACA, PRKAG1, PRKAR1A, PRKAR2A, PRKDC, PRKG1, PRMT5, PROB1, PRPF6, PRPS1, PRPSAP2, PRR33, PRRC2A, PRSS3, PRUNE1, PRXL2A, PSMA1, PSMA2, PSMA3, PSMA4, PSMA5, PSMA6, PSMA7, PSMB1, PSMB2, PSMB3, PSMB4, PSMB5, PSMB6, PSMB7, PSMC1, PSMC2, PSMC3, PSMC4, PSMC5, PSMC6, PSMD1, PSMD11, PSMD12, PSMD13, PSMD2, PSMD3, PSMD4, PSMD5, PSMD6, PSMD7, PSMD8, PSME1, PSME2, PTAR1, PTCD3, PTGES2, PTGR2, PTGR3, PTPA, PTRHD1, PURA, PYGB, PYGM, QDPR, RAB10, RAB11B, RAB12, RAB14, RAB1B, RAB21, RAB2A, RAB5B, RAB7A, RAC1, RACK1, RAD23A, RAD23B, RALA, RALY, RAN, RAP1A, RARS1, RBKS, RBMX, RCC1, RCN1, RCN2, RDH14, RDX, REEP5, RETREG1, RIC8A, RIDA, RMDN1, RNF123, RNH1, RNPEP, RO60, RPL10A, RPL11, RPL12, RPL13, RPL13A, RPL14, RPL15, RPL17, RPL18, RPL18A, RPL21, RPL22, RPL23, RPL23A, RPL24, RPL26L1, RPL27, RPL29, RPL31, RPL35, RPL35A, RPL38, RPL3L, RPL4, RPL5, RPL6, RPL7, RPL7A, RPL8, RPL9, RPLP0, RPLP2, RPN1, RPN2, RPS10, RPS11, RPS12, RPS13, RPS14, RPS15A, RPS16, RPS17, RPS18, RPS19, RPS2, RPS20, RPS24, RPS25, RPS26, RPS27, RPS27A, RPS27L, RPS28, RPS3, RPS3A, RPS4X, RPS6KA3, RPS7, RPS8, RPS9, RPSA, RRAD, RRAS, RSU1, RTCA, RTCB, RTN2, RTN3, RTN4, RTN4IP1, RTRAF, RUVBL1, RUVBL2, RYR1, S100A1, S100A11, S100A13, S100A16, S100A4, S100A7, S100A8, S100A9, SAMM50, SAR1A, SAR1B, SARNP, SARS2, SBDS, SBSN, SCCPDH, SCFD1, SCO1, SCP2, SCRN3, SDHA, SDHB, SDR39U1, SEC22B, SEC23A, SEC24C, SEC31A, SEL1L3, SELENBP1, SERBP1, SERPINA1, SERPINA3, SERPINA4, SERPINB1, SERPINB3, SERPINB6, SERPINC1, SERPIND1, SERPINF1, SERPING1, SESN1, SET, SFPQ, SGCA, SGCB, SGCD, SGCG, SH3BGR, SH3BGRL3, SH3GLB1, SHMT1, SHMT2, SHOC2, SIRT2, SIRT3, SIRT5, SKIC3, SKP1, SLC16A1, SLC16A3, SLC25A11, SLC25A12, SLC25A20, SLC25A3, SLC25A4, SLC25A42, SLC27A1, SLC2A1, SLC2A4, SLC37A4, SLC44A2, SLC4A1, SLIRP, SLMAP, SMIM11, SMIM20, SMPX, SMTNL1, SMTNL2, SMYD1, SNCA, SND1, SNRPD3, SNRPE, SNTA1, SNTB1, SNTB2, SNX2, SOD1, SOD2, SORBS1, SPATA20, SPEG, SPPL2A, SPR, SPTA1, SPTAN1, SPTB, SPTBN1, SQSTM1, SRI, SRL, SRP14, SRSF3, SRSF7, SSB, SSBP1, SSR1, SSR4, ST13, STAC3, STAT3, STAT5B, STBD1, STIM1, STIP1, STOM, STOML2, STRAP, STRN3, STUB1, STX7, STXBP3, SUCLA2, SUCLG1, SUCLG2, SUGT1, SUMO2, SUN1, SUN2, SUPV3L1, SURF1, SVIL, SYMPK, SYNC, SYNCRIP, SYNJ2BP, SYNM, SYNPO, SYNPO2, SYNPO2L, SYNRG, SYPL2, TACC2, TACO1, TAF15, TAGLN, TAGLN2, TALDO1, TATDN1, TBC1D15, TBC1D17, TBCB, TCAP, TCP1, TECR, TF, TFAM, TFB2M, TFRC, TGFBI, TGM2, THAP4, TIMM13, TIMM21, TIMM44, TIMM50, TIPRL, TKFC, TKT, TLN1, TLN2, TMED10, TMEM109, TMEM11, TMEM143, TMEM14C, TMEM205, TMEM43, TMLHE, TMOD1, TMOD4, TMPO, TMSB4X, TMT1A, TMX1, TMX2, TMX3, TMX4, TNNC1, TNNC2, TNNI1, TNNI2, TNNT1, TNNT3, TNPO1, TNS1, TNXB, TOLLIP, TOM1, TOM1L2, TOMM70, TPD52L2, TPI1, TPM1, TPM2, TPM3, TPM4, TPP1, TPP2, TPPP, TPSB2, TPT1, TRAP1, TRDN, TRIM21, TRIM54, TRIM72, TRIP10, TRPT1, TSFM, TSG101, TSLIG3A, TSN, TST, TTN, TTR, TUBA1B, TUBA4A, TUBA8, TUBB, TUBB2B, TUBB3, TUBB4B, TUFM, TWF2, TXLNB, TXN, TXN2, TXNDC12, TXNDC17, TXNL1, TXNRD1, UBA1, UBA3, UBAC1, UBAP2L, UBE2B, UBE2I, UBE2L3, UBE2M, UBE2N, UBE2O, UBE2R2, UBE2V2, UBE3A, UBE4A, UBQLN1, UBR4, UBXN1, UCHL1, UCHL3, UFD1, UFL1, UFM1, UGDH, UGGT1, UGP2, UNC45B, UQCC2, UQCR10, UQCRB, UQCRC1, UQCRC2, UQCRFS1, UQCRQ, USO1, USP14, USP15, USP24, USP28, USP47, USP5, USP9X, UTRN, VAPA, VAPB, VARS1, VCL, VCP, VDAC1, VDAC2, VDAC3, VIM, VKORC1L1, VPS13A, VPS13C, VPS25, VPS26A, VPS35, VPS35L, VPS45, VPS4A, VWA8, VWF, WARS1, WDR1, XIRP1, XIRP2, XPNPEP1, XPO1, XRCC5, XRCC6, YARS1, YBX1, YBX3, YWHAB, YWHAE, YWHAG, YWHAH, YWHAQ, YWHAZ, ZNF512, ZW10, ZYX

Column: 41467_2025_56896_MOESM10_ESM.xlsx-supplementary_dataset_8-Unnamed_1
Genes (68): APOD, RPL10, RPL10A, RPL11, RPL12, RPL13, RPL13A, RPL14, RPL15, RPL17, RPL18, RPL18A, RPL19, RPL21, RPL22, RPL23, RPL23A, RPL24, RPL27, RPL27A, RPL28, RPL29, RPL3, RPL30, RPL31, RPL32, RPL35, RPL35A, RPL36, RPL37A, RPL38, RPL4, RPL5, RPL6, RPL7, RPL7A, RPL8, RPL9, RPLP0, RPLP1, RPS10, RPS11, RPS12, RPS13, RPS14, RPS15, RPS15A, RPS16, RPS17, RPS18, RPS19, RPS2, RPS20, RPS21, RPS23, RPS24, RPS25, RPS27, RPS27A, RPS3, RPS3A, RPS4X, RPS5, RPS6, RPS7, RPS8, RPS9, RPSA

Column: 41467_2025_56896_MOESM16_ESM.xlsx-supplementary_dataset_14-Unnamed_2
Genes (181): AR, ARID3A, ARID5B, ARNT2, ATF2, ATF4, ATF5, BACH1, BACH2, BCL6, BCLAF1, BDP1, BHLHE40, BHLHE41, BPTF, CCNT2, CEBPB, CEBPD, CEBPG, CHD2, CLOCK, CREM, CTCFL, DBP, DDIT3, E2F3, EGR1, ELF1, ELF2, ELK4, EP300, EPAS1, ETS1, ETS2, ETV1, ETV3, ETV6, FLI1, FOSL2, FOXO1, FOXO3, FUBP1, GABPB1, GATA3, GATAD1, GBX1, HCFC1, HES1, HINFP, HMBOX1, HMGA1, HMGA2, HMGXB4, HOXA10, HOXA3, HOXA7, HOXB3, HSF1, HSF2, IKZF2, ILF2, ING4, IRF2, JUN, JUND, KLF10, KLF12, KLF13, KLF15, KLF5, KLF9, KMT2B, LBX1, MAF, MAFA, MAFK, MAX, MAZ, MBD1, MECP2, MEF2D, MITF, MTF2, MXD1, MXD4, MXI1, MYF6, MYOG, NCALD, NCOA2, NCOA3, NFATC1, NFATC2, NFATC3, NFE2L1, NFE2L2, NFIA, NFIC, NFYB, NPAS2, NR1D1, NR2F2, NR3C1, PBX1, PGR, PHF20, PITX1, PITX2, POU2F1, POU2F2, POU6F1, PPARG, PURA, RARA, RFX3, RFXANK, RFXAP, RUNX2, RXRA, SKI, SMAD2, SMAD3, SMAD5, SOX4, SOX6, SP1, SP2, SP3, SP4, SREBF1, SREBF2, SRF, STAT1, STAT3, TAF6, TBL1XR1, TBX15, TBX3, TCF12, TCF7L2, TEAD1, TEAD4, TEF, TF, TFAP4, TFDP1, TFDP2, TFE3, THAP11, THRA, THRB, TP63, UBE2K, USF2, VEZF1, XBP1, YY1, ZBTB11, ZBTB18, ZBTB20, ZBTB35, ZBTB43, ZBTB7A, ZNF148, ZNF224, ZNF25, ZNF281, ZNF283, ZNF320, ZNF335, ZNF407, ZNF430, ZNF431, ZNF518A, ZNF536, ZNF639, ZNF654, ZNF76, ZNF783, ZSCAN30, ZSCAN9
